Gene lists read by software from the paper's tables and supplementary files (Rummagene). Names were converted to human gene symbols, whatever the organism studied; row order is not kept.

Genes (19): AP1B1, AP1G1, AP1S3, AP2A1, AP3M1, CLINT1, CLTC, EEA1, ID1, IGF2R, LDLR, LDLRAP1, LRP1, M6PR, NECAP1, PICALM, PIK3C2B, SYNRG, TFRC
Column: 40064_2012_Article_36.nxml--GENE_SYMBOL
Caption: acts as a transdifferentiating media for human cancer cell lines (HCCLs) (Ruiz-Vela et al. [20**1**)  Endocytosis related gene expression analysis in the MALME-3M cell line after treatment with albumin-associated lipidsENSG00000141367ENSG00000072274ENSG00000100280ENSG00000166747ENSG00000152056ENSG00000196961ENSG00000006114ENSG00000185009ENSG00000073921ENSG00000113282ENSG00000089818ENSG00000197081ENSG00000003056ENSG00000133056ENSG00000102189ENSG00000130164ENSG00000123384ENSG00000157978ADJ p VALUE1.06E-031.10E-031.25E-031.69E-022.09E-022.12E-032.28E-032.38E-023.10E-033.39E-023.52E-033.62E-035.84E-01

Genes (17): AP1B1, AP1G1, AP1S3, AP2A1, AP3M1, CLINT1, CLTC, EEA1, IGF2R, LDLR, LDLRAP1, LRP1, M6PR, NECAP1, PICALM, PIK3C2B, TFRC
Column: 40064_2012_Article_36.nxml--ENSEMBL_ID

Paper: PMC3725915
